Gene lists read by software from the paper's tables and supplementary files (Rummagene). Names were converted to human gene symbols, whatever the organism studied; row order is not kept.

Genes (744): RING1, RNF128, BAZ2B, MCM10, ATXN3, ILF2, GATAD2B, TFPT, MBD1, ARID5A, SMARCC1, CBLL1, ASB7, WWP1, UBE2D4, HSP90B1, UBE2H, FANCM, FBXO6, SUV39H2, SMARCA1, ZDHHC17, HUWE1, SIRT7, UBE2J1, FBXO17, GEN1, FBXL8, CAND1, TRMO, DCAF16, ARID4B, CHD3, FBXO31, PARP1, RNF5, TDG, PALB2, RBM4, NABP1, ARID1A, MTHFD2, ARID1B, FAAP20, ING3, RDM1, ERCC2, BLM, RNF217, GABARAPL2, MDC1, MARCHF7, RAD54B, BAZ2A, LDHA, ATG10, CECR2, FBXL12, DCAF5, RAD9B, APEX2, DCAF17, GRWD1, PJA2, CDC34, CUL4B, ERCC5, RECQL5, FBXW8, FBXL16, OGG1, XRCC2, MECP2, RAD51AP2, UBE2W, MTA3, RCHY1, HDAC8, ZNF675, HUS1, TRIM28, HECW1, UBE2Q2, DNA2, MUL1, DCAF11, ASB9, TRIP12, GTF2H5, DMAP1, CHRAC1, SSBP1, UBE2V1, UFSP2, FBXL5, RNF14, RAD51D, RNF19B, SH3RF3, BRD7, TERT, WSB2, FBXO44, TARS1, HECTD3, PAFAH1B3, ARID3B, RNF6, BRDT, SHPRH, DCAF13, CUL2, EGR2, TINF2, RNF135, ARID4A, BPTF, RMI1, CITED1, SSR1, FBXO21, CHD1, PDZRN3, NASP, NEDD4L, TRIM5, MSH2, KAT7, RUVBL1, HDAC5, ZNF146, RAD51, SH3RF2, RNF169, NAP1L1, DAXX, RNF4, CRNN, RNF31, FBXO27, SPO11, RPA1, NFATC2IP, UCHL5, SMARCAL1, PSME2, RAD23B, DNMT3A, MARCHF5, RBX1, MARCHF6, RAD1, TNKS, DCAF7, FANCG, BRCA1, SRCAP, MPG, RHNO1, CHAF1A, RNF168, PIAS2, HDAC9, MCM8, RNF43, KMT5A, ATG12, GTF2H2, HECTD1, RNF187, ABRAXAS1, CCT4, SNRPE, FBXL20, SMARCE1, FBH1, ZBTB20, RBBP8, SOCS2, DCAF12, BRCA2, REV1, SMARCC2, RANBP3, FBXO7, RRM1, ASB1, FBXL3, PTMA, CETN2, FANCB, SUPT16H, EXO1, POLB, MRPS12, FBXO36, ZNF746, OGT, RNF148, CHD2, BPIFB1, SENP8, TREX1, FBXO45, MBD4, TAPBP, YEATS4, DCAF8, XRCC4, UBE2S, AHCY, H2AZ1, TIMELESS, HACE1, MARCHF9, SUV39H1, ASB11, MLH1, RAD23A, BAZ1B, UBE4A, LMO7, ERCC4, BRCC3, MARCHF10, REV3L, FANCF, SDHC, CITED4, FBXW5, FBXO5, MLH3, FBXO2, TOPORS, DCLRE1A, DZIP3, G3BP1, ZUP1, POLK, HERC6, GINS1, MCM6, MARCHF1, RNF103, MKRN3, MARCHF3, RAD50, RSF1, BRD3, TP53, CARM1, NEIL3, SMURF1, H2AX, FANCD2, FAN1, XRCC6, HIRA, CUL4A, FANCA, PCNA, UPF1, UBE2K, PRDX4, HDAC2, GTF2H3, TREX2, PMS1, MKRN2, RFWD3, GINS4, BRD8, RAD51C, FBXO10, EXD2, HLTF, MSH3, FBXO8, NEIL2, FBXO30, TERF2, RNF125, HECW2, RPL27, KPNA2, CHFR, ASB2, SMARCD1, UBE2B, HERC2, NBN, TRAF4, TSPYL2, MEN1, FBXO34, ASF1A, UNG, SND1, PIAS4, MSH6, DTD1, ATG7, NABP2, USPL1, FBXW2, XPC, HDAC1, PCLAF, SOCS6, UBD, UBA5, POLM, ZNHIT1, HELQ, INO80, TARDBP, DEK, SMARCA2, TIPIN, UBA3, EMSY, NUP205, DDX47, MUTYH, UBE2A, RC3H1, UBE2Z, NCBP2, MRPL3, ATG3, RIF1, NPM1, SOCS3, NTHL1, KAT2B, DCUN1D1, RAD9A, RPA4, ACTR8, LIG1, CUL3, FBXO11, POLL, SIRT6, RUVBL2, INTS7, FBXW10, CBLL2, MORF4L1, TRIM25, MRE11, NONO, UBE2D1, SUMO2, WSB1, ARID2, CHD5, MCRS1, RAD17, FBXO4, UBE2NL, RNF213, BRD1, ERCC1, SMURF2, RNF150, HSPD1, BRD2, MANF, HDAC7, SMARCB1, UBE2Q1, COPB2, POLE3, HSPE1, UBE2E3, TRDMT1, MCPH1, ACTR5, DCAF6, RNF13, ATG5, FAAP24, ASB14, RNF182, TDP1, UBE2F, FBXL14, GTF2H4, HELLS, HDAC3, ATAD5, EYA1, FUS, GFUS, ATXN1, UBE2O, BRD9, UFSP1, APEX1, HDAC6, MARCHF4, INO80D, HDAC4, TONSL, UBE2J2, FBXO9, FBXO43, RNF185, FAAP100, CRIP2, MCM4, CDT1, RNF144A, RRM2, POT1, CUL7, FBXL22, PIAS3, HECTD4, SETMAR, JDP2, CDC6, NSD2, FBXO3, CUL9, ACLY, DCAF10, FANCI, UHRF2, MCM2, DDB1, DKC1, MORF4L2, RAD18, C10orf62, COP1, MSH5, PIAS1, ARIH1, VPS72, COL1A2, E2F5, FBXW9, MTA2, MCM3, NUMA1, POLG, CBX3, BMI1, BRIP1, SMARCA4, INO80C, FBXL13, RNF151, NHEJ1, FBXL7, ATRX, CCT5, UBE2T, UBE2G1, RNF181, TP53BP1, EP400, MNAT1, UBOX5, NPM3, FBXO42, XRCC5, EME1, HERC1, RNF8, VCP, DDB2, INO80E, RNF11, RPA3, RNF167, CISH, RFC4, FBXL2, PAICS, MKRN1, ACTL6A, UFC1, INO80B, TOPBP1, XRCC1, BARD1, ALKBH2, UFL1, MUS81, CHD7, PDZRN4, ASB4, UBE2M, ACTR6, CHD8, EPC2, EIF4A3, WDR48, PRPF19, RPL13, DVL3, PSMC4, NEIL1, ZNRF3, STUB1, RNF111, CEP164, FBXO41, RRM2B, SENP6, CHD6, UBE2L6, UBE2E2, RAD51AP1, POLI, PHF7, XPA, CDC50A, UBE2C, UBE2G2, UBE2N, THRAP3, POLE, CITED2, RNF139, TERF1, SLX1B, MAD2L2, WDR77, MARCHF11, MGMT, RNF138, FBXL4, FBXW11, DCAF4, ASF1B, RECQL4, UBE2V2, NUDT1, ZFAND2B, FBXL18, HDAC11, ERCC8, PPIL2, FBXW12, POLH, RNF123, MSH4, SUMO3, SMUG1, RNF149, RBBP7, TICRR, MARCHF8, FBXO28, RNF2, CANX, ARID3A, RNF40, ISG15, ZNRF2, SUMO4, KAT6A, ZNF426, MRGBP, PARPBP, RNF133, BRD4, ZNRF1, IARS1, RNF7, XRCC3, KMT2A, CDYL, RECQL, APTX, GTF2H1, TUBB, MCM7, MMS19, KAT5, SNRPF, RNF146, MBD3, RNF20, HAT1, XAB2, CCAR2, FBXO40, FBXO16, RTEL1, SAE1, WRN, ERH, TPX2, MMS22L, ASB6, FBXO46, ERCC3, RAD52, BAZ1A, RNF220, MYL4, FBXO25, GINS2, ERCC6, POLD1, EZH2, FBXO24, FBXO39, CLSPN, CLOCK, FBXO22, MARCHF2, ARID5B, RPA2, SOX4, MCM9, PRMT1, DNMT3B, LIG3, SETD7, UBA2, PBRM1, UBE3A, CHD9, ALKBH3, GINS3, UBE2D2, ZFAND4, ZC3HAV1, NAE1, PARP2, RAD54L, LIG4, RAD51B, SUMO1, MEAF6, RLIM, ZMYM2, TRRAP, FBXW4, ACD, RMI2, TOP2A, NSMCE2, SENP7, UBE2I, RNF180, CBX4, FANCC, HERC3, HDAC10, UHRF1, HERC5, MED1, SMARCA5, TGIF1, ASB13, CHD4, EPC1, UBA7, FANCE, CCNH, CKS2, UIMC1, CUL5, DCLRE1B, CDK2AP1, MDM2, MCM5, UBE3B, CDC45, UFM1, UBE3C, NFRKB, PRDX2, RNF115, CACUL1, SOCS5, FEN1, SOCS1, ACTL6B, WWP2, FBXL17, NEDD8, FBXO15, UBE2R2, MGRN1, EHMT1, MDM4, RBBP4, ZFP91, GMNN, SLX4, FANCL, PRMT5, POLQ, SSRP1, PMS2, UBE2U, HERC4, PJA1, POLN, HECTD2, MTA1, PAXIP1, RPL35, FBXO32, CHAF1B, SMARCD2, HNRNPA2B1, KAT2A, SMARCD3, DNMT1, SET, SLX1A, UBA1, KAT8, RNF170, UBE2E1, DCLRE1C, IFNGR2, SIRT1, RNF25, UBE2L3, DOT1L, HJURP, KDELR2, FBXL6, NPM2, DMC1, TELO2, TERF2IP, UBA6, MBD2, RNF19A, WRNIP1, BAG6, FBXL15, RANBP2
Column: NIHMS2017775-supplement-Proteins.xlsx-All_Ranking-Gene

Genes (88): HJURP, DNMT3A, HDAC10, ASF1A, CHRAC1, ARID4B, CITED4, HDAC1, HIRA, EYA1, ACTR8, CECR2, CHD1, DOT1L, ARID3B, KAT2B, BRD4, CHD3, CHD6, EPC2, ARID4A, HDAC6, INO80, INO80D, EPC1, HDAC2, HDAC7, ACTR6, HAT1, KAT5, HDAC5, HDAC9, DNMT3B, CHD2, GATAD2B, CHD8, DNMT1, BAZ2B, HELLS, DEK, ASF1B, MRGBP, BRD7, INO80E, ARID3A, BRD2, CITED1, DMAP1, ARID1A, HDAC3, ACTL6A, CHAF1A, INO80B, ACTL6B, CHAF1B, DAXX, CDYL, BMI1, ATRX, ARID2, INO80C, HLTF, BRD3, BAZ1B, BRD8, EP400, ARID1B, BRDT, KAT2A, CHD7, JDP2, BPTF, HDAC11, CHD9, BAZ1A, HDAC4, CHD4, BRD9, ARID5B, BRD1, ING3, CITED2, BAZ2A, CHD5, CDK2AP1, ARID5A, HDAC8, ACTR5
Column: NIHMS2017775-supplement-Proteins.xlsx-Plate_14-Unnamed_1

Genes (65): MEAF6, NSD2, MBD4, UCHL5, MCRS1, KMT5A, RANBP3, RSF1, SETD7, RNF40, YEATS4, RUVBL2, SMARCD2, SMARCB1, TRRAP, NFRKB, KAT8, MTA1, UHRF1, SMARCA4, SRCAP, MCPH1, MBD3, SETMAR, NPM3, PBRM1, POLE3, TFPT, SMARCD1, SMARCE1, MBD1, ZNHIT1, NPM2, SMARCC2, MBD2, KAT7, KAT6A, SMARCC1, SSRP1, TSPYL2, RUVBL1, NAP1L1, SIRT1, SUV39H2, MTA2, SET, SMARCAL1, SIRT7, RNF20, SIRT6, NASP, SUV39H1, SUPT16H, RBBP4, RBBP7, NPM1, SMARCA2, TAPBP, MORF4L2, SMARCA1, SMARCD3, MTA3, SMARCA5, VPS72, MORF4L1
Column: NIHMS2017775-supplement-Proteins.xlsx-Plate_15-Unnamed_1

Genes (88): CARM1, CLOCK, LIG1, MCM5, KMT2A, IARS1, MSH2, LMO7, ERCC1, FUS, MCM6, PRMT1, KPNA2, CDC45, ERCC3, MSH6, MNAT1, LDHA, MCM2, BAG6, RNF8, MSH5, CCNH, MCM3, E2F5, MCM4, CDC6, TNKS, EXO1, G3BP1, MRE11, DNA2, MCM7, RAD54L, XRCC6, UIMC1, FANCA, DDB2, CCT5, LIG3, IFNGR2, MUTYH, ACLY, TRIM28, ERCC2, ILF2, DKC1, EZH2, NTHL1, ERCC4, GTF2H3, PCNA, GMNN, LIG4, MLH1, CCT4, TRDMT1, MANF, NONO, TIPIN, FEN1, ERCC5, RECQL5, MPG, COPB2, AHCY, MSH4, ERCC6, MDM4, GTF2H5, MSH3, BRCA2, RAD50, DDB1, MGMT, PRMT5, OGT, RECQL4, HNRNPA2B1, PARP1, APEX1, MDM2, BLM, MYL4, INTS7, MECP2, CKS2, NUDT1
Column: NIHMS2017775-supplement-Proteins.xlsx-Plate_83-Unnamed_1

Genes (87): POT1, RRM2, POLQ, NEIL3, PMS2, RAD18, ATXN1, VCP, MLH3, DVL3, PHF7, WRN, CBX3, NCBP2, PRDX2, XRCC3, SMUG1, POLM, PRDX4, ZDHHC17, UBE2B, TOP2A, RFWD3, UBE2A, APEX2, KDELR2, UBE2T, PAICS, ZBTB20, FANCL, GTF2H1, GINS2, ERCC8, BARD1, POLL, TPX2, DDX47, RAD23B, RAD9A, SND1, UNG, POLI, CHFR, RPA4, MMS19, XRCC2, RRM2B, RAD51D, RAD51C, RAD9B, SPO11, POLK, RBM4, XPC, RPA2, TUBB, WRNIP1, DMC1, TARDBP, TERF1, APTX, UBE2N, XAB2, RPA1, RTEL1, TDG, XRCC1, MTHFD2, GFUS, EXD2, TERF2IP, XRCC5, RAD54B, RAD23A, RRM1, REV1, NEIL2, XPA, TERF2, TOPBP1, RECQL, TP53BP1, TARS1, TREX2, POLN, TDP1, PSMC4
Column: NIHMS2017775-supplement-Proteins.xlsx-Plate_84-Unnamed_1

Genes (81): RMI2, MMS22L, GRWD1, C10orf62, RAD51AP1, TIMELESS, TONSL, BRIP1, MRPS12, FAAP24, WDR48, PCLAF, GINS4, PMS1, FANCB, EME1, ALKBH2, NUMA1, TERT, H2AZ1, BPIFB1, WDR77, BRCC3, TINF2, POLD1, XRCC4, DCLRE1B, EMSY, CDT1, TELO2, ACD, RPL35, RMI1, DCLRE1C, FANCC, GEN1, RPA3, SLX4, FAAP20, FANCM, MCM9, NABP2, RPL13, POLB, MEN1, HUS1, DCLRE1A, FANCF, RNF168, POLE, FANCD2, CEP164, CLSPN, NEIL1, CCAR2, PALB2, ABRAXAS1, PSME2, MAD2L2, H2AX, FAN1, FANCE, RAD51AP2, GINS3, RAD17, FANCG, TICRR, NBN, EHMT1, RPL27, MUS81, MDC1, ALKBH3, FAAP100, ATAD5, RDM1, NUP205, PAXIP1, MRPL3, RHNO1, NHEJ1
Column: NIHMS2017775-supplement-Proteins.xlsx-Plate_85-Unnamed_1

Genes (53): POLG, TRAF4, PTMA, NABP1, GTF2H4, RAD52, SLX1B, RAD51B, SNRPE, CANX, HELQ, SNRPF, ATXN3, CDC50A, PARP2, GTF2H2, SSBP1, THRAP3, BRCA1, PARPBP, RAD51, FANCI, SLX1A, RAD1, EIF4A3, CETN2, TP53, RBBP8, HSPD1, MCM8, COL1A2, SDHC, RFC4, HSP90B1, REV3L, GINS1, CRNN, ERH, OGG1, TREX1, HSPE1, POLH, CRIP2, DTD1, TRMO, MED1, RIF1, MCM10, SOX4, PAFAH1B3, TGIF1, UPF1, SSR1
Column: NIHMS2017775-supplement-Proteins.xlsx-Plate_86-Unnamed_1

Genes (51): CBX4, UBA3, UBE2L6, PIAS3, ATG12, ATG5, UBA2, USPL1, UFC1, SUMO3, SUMO4, ARIH1, UBE2Z, TRIM5, EGR2, HERC5, ATG10, PIAS4, PIAS1, RNF111, ZUP1, UFL1, UBA7, ATG7, SUMO1, UBA5, RNF4, UBE2I, UBA6, UBE2M, ISG15, MUL1, NAE1, UFSP2, UFM1, NSMCE2, NEDD8, PIAS2, TRIM25, UFSP1, RANBP2, UBD, SENP8, SAE1, ATG3, NFATC2IP, GABARAPL2, TOPORS, SUMO2, SENP7, SENP6
Column: NIHMS2017775-supplement-Proteins.xlsx-Plate_87-Unnamed_1

Genes (88): FBXL6, HERC6, PJA2, DCAF16, MKRN2, RNF138, CUL9, SMURF1, FBXL12, HERC1, HECW1, UBE2O, MGRN1, HECW2, FBXW11, UBE2C, RNF25, ZNRF1, FBXO40, STUB1, DCAF13, ASB11, CUL3, UBE2J1, DCAF8, MARCHF1, RNF139, MARCHF6, ASB1, DCAF4, PRPF19, MARCHF2, WWP2, HERC4, RNF150, WSB1, ZNF146, CAND1, RNF115, HERC3, SOCS3, RLIM, ASB6, CDC34, SOCS6, TRIP12, RCHY1, RNF31, UBE2K, RNF43, RNF123, CUL2, UBE2W, PDZRN4, FBXO4, RNF103, ASB4, CUL4A, UBE4A, UBE2S, UBE2D4, UHRF2, MKRN1, WWP1, RNF181, CUL4B, HACE1, RNF11, HECTD1, UBE2E3, ZC3HAV1, FBXO6, RNF19A, ZNRF2, NEDD4L, ASB7, RNF125, DCAF12, MARCHF4, UBE2Q1, ZNF746, MARCHF5, HERC2, ZNF426, UBE2R2, RNF19B, ASB2, PPIL2
Column: NIHMS2017775-supplement-Proteins.xlsx-Plate_111-Unnamed_1

Genes (88): CUL5, WSB2, RNF133, RNF182, ZNRF3, UBE2G1, FBXL22, FBXO27, FBXO41, RNF170, SMURF2, HECTD2, FBXO30, FBXO45, RNF217, FBXL13, RNF13, CACUL1, PJA1, UBE2F, UBE2H, FBXL7, MARCHF11, UBA1, CBLL2, UBE2L3, RC3H1, COP1, UBOX5, ASB14, FBXO11, RNF151, FBXO32, FBXW12, FBXO28, UBE2E2, MARCHF7, MKRN3, SHPRH, FBXW9, ASB13, RNF149, UBE2D1, FBXO17, UBE2E1, DCAF17, CISH, UBE2D2, FBXL18, MARCHF10, RNF146, RNF128, UBE2V1, UBE2NL, UBE3A, RNF187, FBXL16, FBXL20, DCAF10, CUL7, FBXW10, ZFAND2B, RNF212, RNF213, UBE2G2, FBXO16, FBXL17, SH3RF3, FBXO21, HECTD4, FBXO15, FBXO39, UBE2U, FBXO43, RNF6, DCAF7, SOCS1, UBE2V2, FBXL15, ZFAND4, RNF148, RNF169, DCAF11, FBXO31, FBXL14, SH3RF2, FBXW4, RNF180
Column: NIHMS2017775-supplement-Proteins.xlsx-Plate_112-Unnamed_1

Genes (56): PDZRN3, FBXW5, FBXO8, DZIP3, FBXL5, RBX1, RNF7, FBXO2, DCUN1D1, MARCHF3, FBXO22, RNF185, DCAF5, MARCHF9, UBE3C, DCAF6, UBE2Q2, FBH1, RING1, FBXO5, FBXW8, FBXL3, ASB9, FBXW2, CBLL1, FBXO44, RNF14, SOCS5, SOCS2, MARCHF8, FBXO7, FBXO34, RNF220, FBXO9, FBXL4, FBXO25, RNF135, RNF144A, FBXL2, UBE3B, UBE2J2, ZNF675, FBXO24, HECTD3, FBXO46, FBXO10, FBXO36, FBXL8, ZMYM2, ZFP91, HUWE1, FBXO3, FBXO42, RNF5, RNF2, RNF167
Column: NIHMS2017775-supplement-Proteins.xlsx-Plate_126-Unnamed_1

Paper: PMC11388903
